Paper: PMC6962646 (part 3 of 15)
Source: Rummagene, which extracts columns of genes from supplementary tables. Genes are given as human symbols even where the study used another organism, and not in the table's order.

Column: mmc2.xlsx-StemCell_Genesets_2018-PSMA2
Caption: (Figure S6C). Direct, pairwise comparison of gene set enrichment analysis (Schwarzer et al., 2017) (**Table S3**)  Table S3. Gene Sets for Gene Set Enrichment Analysis
Genes (97): ABCB10, ADCY9, ADGRL2, ARMCX1, BACE1, BEND4, CABLES1, CALHM6, CD14, CD44, CDKN1A, CDS1, CLMN, CLNS1A, CPA3, CPNE7, CSF1R, CTR9, CXCR1, CYP11A1, CYP24A1, DNAJB6, DOCK4, DSP, DTL, EBF4, EPB41L3, ETS1, ETV7, FBN1, FBXO30, FKTN, FPR1, FUT4, FZD4, GAS7, GFM2, GJA4, GPRC5C, HCAR2, HOPX, HSD11B1, HSPA6, IL5RA, IL6, KCTD1, KY, LILRA1, LXN, LY6S, MACROD1, MAL, MCM2, MPP1, MSRB3, MTF2, MTMR9, MYOF, NDUFS3, NID1, NT5C2, NUDT8, PAICS, PARD3B, PDE4B, PDE9A, POMC, PTGDR, PTX3, RAB27B, RDM1, RHAG, ROR1, RRM2, S100A11, SESN3, SH2D1A, SNAPC1, SOCS2, SOWAHD, SOX13, SPATS2, ST6GAL1, SUCO, TAF4, TAL1, TBC1D4, TENT5A, TKTL1, TMEM107, TRIB2, TRMT11, TSHZ2, TSPAN17, TUBGCP2, TXK, ZNF83

Column: mmc2.xlsx-StemCell_Genesets_2018-KRT8
Caption: (Figure S6C). Direct, pairwise comparison of gene set enrichment analysis (Schwarzer et al., 2017) (**Table S3**)  Table S3. Gene Sets for Gene Set Enrichment Analysis
Genes (94): ALDH1L1, APBB2, ARHGEF12, ARPIN, ASNS, AZGP1, CACHD1, CACNA2D3, CASP1, CBLB, CD24, CD69, CD79B, CD9, CDK1, CH25H, CLIP3, CLPP, COL19A1, CYP11B1, DLGAP5, DNAJC22, DNAJC25, DNM3, DNMT3B, DST, EMP1, ETNK1, EXOG, FCGR2A, FCHO2, FILIP1L, FPR2, FZD1, GATA3, GIMAP7, GPC4, GRIN2C, HBB, HOXA5, HOXA7, HPSE, ICA1, IL6ST, INPP4B, ITGA4, ITM2A, ITPRIPL2, LIMS1, LRIG1, MAPKAPK3, MCU, MLLT3, MMP2, MSRB3, MYBPC2, MYL4, MYL5, NDUFAB1, NELL2, NLGN2, NR3C1, NRP1, PALM2AKAP2, PARP9, PDCD10, PDE4DIP, PEX12, PLA2G7, PRKCA, PTPN4, PTPN7, PTPRE, RCSD1, RHOF, RMND5B, RNF157, S100A10, SEL1L3, SGCG, SGK1, SH2D1B, SH2D2A, SHISA6, SLC16A4, SLC25A25, SOX2, SP9, STAT4, SYNGR1, TACC2, TSPAN13, TTC3, UBXN11

Column: mmc2.xlsx-StemCell_Genesets_2018-SNRPF
Caption: (Figure S6C). Direct, pairwise comparison of gene set enrichment analysis (Schwarzer et al., 2017) (**Table S3**)  Table S3. Gene Sets for Gene Set Enrichment Analysis
Genes (96): ABLIM1, ADAM19, ADCY4, ADGRG6, APBB2, ATL2, ATP9A, BLNK, BMI1, BST1, C1orf162, CACNA2D1, CACNA2D2, CAMK2D, CAVIN2, CDH11, CLCNKB, CLEC1B, CNIH4, CTSB, CTSG, CYLD, CYP24A1, CYP4F12, DGCR8, DIP2A, DNMT3A, DSC1, ECHDC1, EFHC2, FABP7, FGA, FLNB, FNBP4, FNIP2, FOXO1, GCA, GDF6, GPCPD1, GTSE1, HACD4, HES3, HK3, HMGA2, HOXB2, HPS1, IGF2R, IL18R1, INTU, ITGBL1, LAT, LIMS2, MAP4, MINPP1, MRC2, MS4A7, MT1B, MYLK, NBPF8, NCAPD2, NEDD9, NKG7, NRG1, OAS2, P2RY10, PAOX, PCDHGA11, PGD, PLEKHD1, PTPRJ, RAF1, RALB, S100A4, SEL1L3, SETBP1, SGCE, SIPA1L1, SLC22A23, SLC25A13, SLC28A3, SLC2A5, SLC43A2, SP6, SPINK4, SPRY2, SUPT3H, TBC1D4, TBC1D9, TMEM119, TMEM17, TRIM47, UNC93B1, UROD, YES1, YME1L1, ZNRF1

Column: mmc2.xlsx-StemCell_Genesets_2018-MGST1
Caption: (Figure S6C). Direct, pairwise comparison of gene set enrichment analysis (Schwarzer et al., 2017) (**Table S3**)  Table S3. Gene Sets for Gene Set Enrichment Analysis
Genes (97): ACRBP, ACSM3, ADAM17, ADAP1, ADD1, ADGRL4, AFF2, ALAS2, ATP6V0B, ATP8B4, B4GALNT1, BACE2, BIRC5, BSG, BTN3A2, CAMK4, CAPG, CCDC50, CD244, CDH13, CDK2AP1, CEBPA, CEBPD, CNOT4, CTPS1, CYGB, CYP26B1, DOCK7, DRAP1, DUSP18, EID2B, ELANE, ELAVL3, EPPK1, ETS1, F2RL1, FCGR2B, FLT3, FN1, FRAT2, FRMD4B, GABBR1, GDA, GIMAP4, GSTM5, HOXB3, HPGD, INHBA, KIR2DL1, KLF8, KRT13, LCE3C, LDLRAP1, LGALS1, LHX8, LRIG1, MGLL, MRPL33, NEO1, NIPAL2, NPR3, OTP, P2RX1, PADI2, PDZK1IP1, PHTF1, PHYHIPL, PPP1R1B, PRB1, PRF1, PYROXD2, RAB20, RNASE3, S100P, SCNN1A, SCP2, SECISBP2L, SEL1L3, SELP, SEMA4A, SERPINF1, SOBP, SOCS2, SOX8, SRGN, SULF2, TC2N, TIMM8A, TMEM14C, TNFRSF11A, TNFRSF13B, TNFRSF25, TNFSF10, TPM1, UBE2C, VSTM1, VWA8

Column: mmc2.xlsx-StemCell_Genesets_2018-ZNF257
Caption: (Figure S6C). Direct, pairwise comparison of gene set enrichment analysis (Schwarzer et al., 2017) (**Table S3**)  Table S3. Gene Sets for Gene Set Enrichment Analysis
Genes (89): ADAM28, AFAP1L1, APOE, ARVCF, ARX, BCL2A1, CAMTA1, CCNA1, CD200, CD36, CD93, CDC25C, CDCA8, CDH2, CDKN1A, CLDN15, CLEC5A, COG4, CST4, CX3CR1, CYTL1, DAAM1, DAPL1, DCUN1D4, DDIT4, DENND2A, DENR, DES, DNTT, DPP8, DPY19L1, DVL2, EFHC2, EMP1, EPB41, EPCAM, FBLN7, FNTB, GALNS, GAN, GGA2, GJA5, GLB1L, GP1BA, GRM8, HTR1F, ICA1, ITGA6, KIF2C, LCN2, LGMN, MAP3K5, MSR1, NEFL, NFAT5, NOSIP, NPNT, NRG4, OPN3, PBLD, PCDH17, PDLIM1, PRDM1, RANBP1, RECQL4, RGS9, RIPPLY3, RNF213, RPN2, RRM2B, SAMD3, SCN3A, SEC14L1, SLC16A1, SMTNL1, SPEG, STAP1, SUPT3H, TBC1D13, THBS1, TMEM87A, TNFRSF10D, TREML1, TRO, TRPM4, USP10, VASH1, YME1L1, ZBTB10

Column: mmc2.xlsx-StemCell_Genesets_2018-TK1
Caption: (Figure S6C). Direct, pairwise comparison of gene set enrichment analysis (Schwarzer et al., 2017) (**Table S3**)  Table S3. Gene Sets for Gene Set Enrichment Analysis
Genes (95): ARHGAP10, ARHGAP18, ARHGAP25, ASF1A, ATP2A2, BMAL1, CALD1, CAP2, CCL4, CCL4L1, CD40, CD69, CDCA3, CDH22, CLDN5, COL27A1, COL5A1, COX5A, CSF3R, CTSS, CTSW, CYP2R1, CYYR1, DBNDD1, DLEU7, DLK2, DMKN, DNAJC13, DPP4, DUSP1, EBNA1BP2, ECM1, EGFL7, EGLN3, ENPP1, ENPP4, ERO1B, FAM178B, FXYD6, GAS2, HDGFL3, HES1, HNRNPA1L2, IFNA4, IGDCC4, IGSF6, INPP4B, ITIH5, ITK, KIF1B, LDLRAP1, LY6H, MAP7, METTL4, MPZL2, MRPS12, MXRA7, MYH10, NALF2, NCKAP5, NEFM, NEUROD2, NPTX2, NR4A2, PDGFD, PHIP, PLAUR, PLEK, PLXDC2, PPFIBP2, PRB2, PROS1, REM2, RGS13, RHOF, RNPS1, RRM2, SERPINE2, SLC27A3, SLC7A6, SLIT2, SMOX, SRGN, ST8SIA4, SYCP3, SYNM, TBL1XR1, THBS1, TNFSF8, TSPAN33, UBXN10, USP9X, VEGFD, VLDLR, ZNF683

Column: mmc2.xlsx-StemCell_Genesets_2018-DNTTIP1
Caption: (Figure S6C). Direct, pairwise comparison of gene set enrichment analysis (Schwarzer et al., 2017) (**Table S3**)  Table S3. Gene Sets for Gene Set Enrichment Analysis
Genes (99): ADAM22, ADGRG6, AGPAT1, ALAS2, ANKRD28, ATP10A, BLVRB, BTBD3, BTK, C5AR1, CAPG, CCDC136, CCDC3, CCR3, CD33, CDH4, CHPF2, CHST7, CKAP4, CNGB1, COX8A, CPXM1, DUSP6, EGR3, EIF4ENIF1, ELL2, FABP5, FBXL3, FCER1A, FCGR2B, FHIT, FLT3, FN3K, GBP6, GDF1, GIMAP1, GSR, HACD1, HBD, HSF2, IL2RG, IL6ST, INSIG1, IRF4, ISL1, ITGA6, ITK, ITSN1, JAKMIP2, KCNAB1, KLF4, KRT19, LPCAT3, MAPK9, MROH7, MYO1D, NCOA3, NRIP1, PAQR9, PBX4, PFKP, PGAP1, PIP4K2B, PLAAT4, PLCB4, PODN, PPM1G, PRKCH, PRPF40A, PRUNE1, PXDN, RASAL1, RBBP6, RBM7, RFXANK, RPL22, SCCPDH, SCN4B, SEC24A, SLC30A10, SLC39A3, SLC44A1, SLC46A2, SLIT3, SMARCD3, SOWAHA, SPOCK1, SRD5A2, SRGN, STYK1, TCEA3, TEX35, TMEFF1, TRANK1, TRAT1, TSPY3, TYROBP, UBLCP1, ZCCHC3

Column: mmc2.xlsx-StemCell_Genesets_2018-CYP26A1
Caption: (Figure S6C). Direct, pairwise comparison of gene set enrichment analysis (Schwarzer et al., 2017) (**Table S3**)  Table S3. Gene Sets for Gene Set Enrichment Analysis
Genes (101): APP, ARHGEF3, AVIL, AVPI1, BFSP1, BLM, C1QTNF4, CAV1, CCND2, CD38, CDH2, CDH8, CKAP4, CLEC10A, CPNE8, CRAT, CRIP3, CTDSPL, CUEDC1, DCLK1, DENND2B, DOCK1, DYDC1, EIF3A, ELOVL4, EMILIN2, ENPP4, ERN1, EXOC3L4, FAM135A, FANCG, FHDC1, FKBP9, GAS6, GCA, GJB2, GLT8D1, GTSE1, HBD, HEMGN, HES4, HIVEP3, IGSF10, IL1RN, IL33R, INPP4B, INSRR, IRF6, ITGAX, ITM2B, ITSN2, JCHAIN, JDP2, KCNE5, KIAA0040, KRT1, LY96, MAP7, MEF2C, MEIS1, MFSD12, MGST3, NAALADL1, NCF1, NET1, NFIA, NFIX, NHERF2, P4HB, PCOLCE2, PKIG, PLCB4, PLEK2, PLXND1, PTGDR, PTPRC, PYGL, RAPH1, RASSF5, RBPMS, RCL1, RGCC, RTP2, SCMH1, SCN3A, SECISBP2L, SEPSECS, SLAMF7, SRSF8, SYNM, TAL1, TBL1X, TCF3, TMEM178A, TMEM38B, TTLL12, UNC45B, UTP18, WASF1, XAGE2, XYLT1

Column: mmc2.xlsx-StemCell_Genesets_2018-MTHFD2
Caption: (Figure S6C). Direct, pairwise comparison of gene set enrichment analysis (Schwarzer et al., 2017) (**Table S3**)  Table S3. Gene Sets for Gene Set Enrichment Analysis
Genes (96): ABCG4, ADAM23, AMMECR1, APBA2, ARHGAP24, ARK2N, ATP1A4, BACH2, BCAT1, BCL11B, BCL2A1, CALD1, CALR, CASP7, CCDC150, CDCA7, CDK5R2, CEMIP, CLDN11, CLDN18, CLIC5, COL13A1, COL2A1, COL4A4, CRIPTO, CSDE1, CYP4F11, DLC1, EFCC1, ELMO1, EMB, EPB42, EPCAM, ESCO1, ESCO2, ETFA, FCGR1A, FLI1, GASK1B, GDF3, GIMAP7, GINS1, GJA1, GP1BA, GPRC5C, GSTA4, GSTM5, HDC, HHAT, INPP4B, ITGA7, JUN, KBTBD7, KIR3DL1, LIG4, LILRA2, LTA4H, MACF1, MACROH2A2, MLLT3, MYBBP1A, MYCT1, NT5C1A, OIP5, OR52N4, OR5J2, PAXBP1, PDE3B, PDZD8, PLAAT4, PLCB4, PLCXD2, PML, PMP22, PPARG, PRF1, RAB38, RNF213, RUNDC3A, SH3BGRL2, SHC1, SLC2A5, SLC44A4, SLC5A10, SLC7A8, SMARCA1, TBC1D8B, TCF12, TMEM181, TMT1B, TSKU, TSPOAP1, VCAN, VPREB1, WAPL, ZYX

Column: mmc2.xlsx-StemCell_Genesets_2018-FABP5
Caption: (Figure S6C). Direct, pairwise comparison of gene set enrichment analysis (Schwarzer et al., 2017) (**Table S3**)  Table S3. Gene Sets for Gene Set Enrichment Analysis
Genes (86): ANGPT1, ANGPT2, ARHGAP22, BEX3, BLVRB, CBX2, CDH1, CDKN1C, CEBPB, CITED1, CLSPN, CLU, CNN3, CSNK2A1, CYRIA, DACH1, DEFA1, DPPA4, DSP, DTX4, EIF4EBP1, EML6, ERG, ESF1, FCRL1, FRMPD3, FZD6, GCH1, GCNT1, GGA2, GNG12, GPR68, HK3, HLA-DQA1, JAK3, KBTBD11, KBTBD8, KCNH2, KDM1A, KPNA6, LBH, MAGED2, MAP4K3, MAPKAPK3, MEX3D, MMP13, MYO1E, NLRP3, OPTN, OTUB2, P2RX7, PDGFB, PDGFD, PGAP6, PGBD5, PLCH1, PROCA1, PTPN2, PYHIN1, RASIP1, RB1, RCAN1, RECK, RGCC, RGS8, S100A13, SAMD4A, SATB1, SEL1L3, SERPINE2, SLC40A1, SLC6A4, SOD2, SPICE1, SRGAP3, SRP19, ST8SIA2, TBX21, TFAP2C, TNC, TP53I11, TRABD2A, TRAF3IP2, TSPAN33, UNC93B1, ZNF558

Column: mmc2.xlsx-StemCell_Genesets_2018-SEPHS1
Caption: (Figure S6C). Direct, pairwise comparison of gene set enrichment analysis (Schwarzer et al., 2017) (**Table S3**)  Table S3. Gene Sets for Gene Set Enrichment Analysis
Genes (86): AGO2, ALDH1A1, ALX3, AREG, ARHGAP1, ARHGAP21, ATP4A, ATP9A, B3GNT5, BAALC, BEX3, BLVRA, CCNJL, CD177, CD40, CDH22, CDKN2C, CHD7, CLEC4D, CNKSR3, CSGALNACT2, CSTF1, CYBB, CYP7B1, DENND5B, DIS3L, DLGAP5, DOCK9, DOK3, DPYSL2, ETNK1, FBXW4, FGF13, GAL3ST4, GBGT1, GIMAP7, GLIPR1, HAT1, HIF3A, HOXC5, HP, ICA1, ICAM4, ICOSLG, IFI35, INPP4B, KEL, KLF5, KMO, LPCAT1, LPXN, LRRK2, MECOM, MMRN1, MROH9, MXRA7, NEIL1, NEK9, NEURL1, OVOL2, P2RY14, PBK, PCDHGC4, QPRT, RAB31, RHAG, RNASE2, RNASE4, RUMY2, RUNX3, SENP8, SHISA2, SLC18A2, SLC1A4, SLC25A20, SLC6A11, SLFN13, SMIM24, SULT1A1, TCF7, TLR4, TPD52, TRIM10, TUBB2A, XYLB, ZNF521

Column: mmc2.xlsx-StemCell_Genesets_2018-IMPDH2
Caption: (Figure S6C). Direct, pairwise comparison of gene set enrichment analysis (Schwarzer et al., 2017) (**Table S3**)  Table S3. Gene Sets for Gene Set Enrichment Analysis
Genes (92): ADCY8, AIFM1, ALAS1, ANXA3, APP, BBX, BCL11A, BTLA, CARD16, CD14, CD163, CD164, CDC42EP5, CDH5, CDX2, CENPK, CEP164, CHMP4C, CLCN4, CLEC5A, CTSL, DACH2, DARS1, DDR1, DHH, DNAJC6, DPH6, DPP7, ENO1, EPS8L2, EXOC1, FRMD4B, GCH1, GLT1D1, GPC3, GZMB, HBE1, HEXB, HMMR, HOXD3, HSPA5, HSPG2, LAT2, LCN2, MEF2C, MGST2, MRPS15, NCALD, NDFIP2, NEK2, NPC2, NPRL3, NUPR1, OPTN, P2RY10, PDE4DIP, PDK4, PELI1, PLAAT3, PMEPA1, PON3, PPME1, RAB8B, RBBP9, RBPMS, RBPMS2, RPL41, SDCBP, SEMA4A, SERINC2, SERPINB6, SLC43A1, SLC47A1, SPNS3, SULF2, SYNE1, TCF4, TEKT3, TMEM244, TNFSF13, TP53I3, TRIB3, TROAP, TSPYL5, UBE2C, UCP2, USP8, VSTM1, WNT3A, ZBTB11, ZIC3, ZNF83

Column: mmc2.xlsx-StemCell_Genesets_2018-RPL7
Caption: (Figure S6C). Direct, pairwise comparison of gene set enrichment analysis (Schwarzer et al., 2017) (**Table S3**)  Table S3. Gene Sets for Gene Set Enrichment Analysis
Genes (92): ACSL6, ADCY7, ALB, ARL6IP5, BCL3, C1QL4, CD226, CDH1, CDKN1C, CEBPA, CFAP96, CHN2, CKB, CLEC6A, CRLF1, CRYBG3, CTTN, CXXC5, DBR1, DIXDC1, EGR2, ERMP1, EZH1, FEZ1, FGF3, FSTL1, GNA13, GPATCH4, GRN, H3C3, H3C8, HABP4, HOMER3, IFIT3, IGSF6, IL15, ITGB6, KALRN, KCNIP4, KCNQ1, KLF4, KLHL41, KLRB1, LIMS3, LIN28A, LTB, LY6E, MAP7D2, MPP7, MRTFA, MS4A6A, MSRB3, NME8, NPRL2, NRIP1, OAS2, PDE2A, PDE3B, PELI2, PEPD, PIK3C2B, PLPP1, PROK2, PROM1, PSMC3, RGCC, RLN1, RRM1, S100A9, SDHA, SETBP1, SLC25A36, SLC36A1, SLC38A3, SMARCD3, SPIB, SPINT1, SPRED1, SRPK3, STYK1, TBX3, TCF7, TIMP1, TMPRSS3, TMX4, TRIM25, TRPS1, TSPAN33, UTP20, VPS41, ZNF114, ZNF415

Column: mmc2.xlsx-StemCell_Genesets_2018-SMS
Caption: (Figure S6C). Direct, pairwise comparison of gene set enrichment analysis (Schwarzer et al., 2017) (**Table S3**)  Table S3. Gene Sets for Gene Set Enrichment Analysis
Genes (97): ACSL6, AIRE, AK2, ALDH3B1, ANO6, ANXA4, ARHGEF7, ATP6V1G3, BAMBI, BCR, BTBD3, BTK, CAPSL, CCL3, CCN2, CCNB2, CCND2, CENPA, CHI3L1, CHRDL1, CHRM4, CLEC4E, COL4A2, COX5B, CPNE8, CX3CR1, DBT, DNM3, DPY19L2, ENSA, ETS2, EVX1, FAM114A2, FEZ1, FYN, GATA1, GATA3, GIMAP1, GLRX, GULP1, H3C11, HAVCR2, HESX1, HK2, HRH2, ICOSLG, IER3, IL1B, IL6ST, JMY, KIF11, KLF11, KSR1, LGALSL, LHX6, LOXL1, LPAR1, LRG1, LRIG1, LTK, MAN1C1, MGAT5, NDFIP1, NMNAT3, OAS1, OTUD1, PPP1R2C, PRSS23, PTPRE, PYGL, RAB23, RFTN1, RTKN, RTN1, S100B, SEL1L3, SLC30A4, SLCO4C1, SORL1, SPIC, STAP1, SV2A, SYTL3, TCEAL4, TMCC2, TNFAIP1, TNFAIP8, TNFRSF17, TNFRSF25, TRIM37, TSPAN5, TSPO2, TUBG1, UCK2, WDFY2, XRCC5, ZNF500

Column: mmc2.xlsx-StemCell_Genesets_2018-SEMA6A
Caption: (Figure S6C). Direct, pairwise comparison of gene set enrichment analysis (Schwarzer et al., 2017) (**Table S3**)  Table S3. Gene Sets for Gene Set Enrichment Analysis
Genes (92): ADAM19, ARMCX1, BCL2A1, BEX3, BHLHE40, BMF, BRINP3, CASK, CASP1, CD3D, CD9, CHN2, CHST2, CIMAP1B, CSHL1, DDB1, DENND6A, DHRS4, DMKN, DNTT, EBF1, EMC6, ENDOD1, FOSB, GABARAPL1, GNAZ, GPAM, GPX8, GRIA2, GSDMA, HMGA2, HOXB3, HOXC8, ID2, ID4, IFITM1, IFNG, IL36G, IL7, IRF8, ISG15, ITGA6, ITM2A, ITM2C, KLHDC8A, LCK, LILRA2, LIMS1, LTA4H, LY6D, MAGEE1, MRPL4, MX2, MZB1, NLN, NRIP1, P2RX1, PAQR9, PBRM1, PDE1A, PDE3B, PEG10, PIGH, PRDX2, PRR5, RGS10, RGS18, RNPEP, RYR3, SAR1B, SFN, SH2B2, SLC25A36, SLC30A3, SLC40A1, SNAPC3, SOCS2, SORL1, SRI, SRPK2, STMN3, TANC1, TIPE2, TOP2A, TRAF1, TRIM36, TSC22D2, TXNDC16, UPP1, UTP18, VMO1, ZNF347

Column: mmc2.xlsx-StemCell_Genesets_2018-TUBB
Caption: (Figure S6C). Direct, pairwise comparison of gene set enrichment analysis (Schwarzer et al., 2017) (**Table S3**)  Table S3. Gene Sets for Gene Set Enrichment Analysis
Genes (93): ADD2, ADHFE1, ANXA2, ANXA3, ASGR1, AURKA, B3GNT5, BDKRB1, BGN, BIN1, CAPN3, CCR9, CD37, CD9, CEACAM1, CHRNA3, CHST8, CIITA, COLGALT2, CPB1, CTSB, CYBA, DDX17, DDX39A, DEDD, DKK1, DKK3, DNAJC22, EBF4, ERF, ERG, FAM185A, FBN2, FBXO30, GALNT12, GLIS2, GP5, GRB10, HES4, HIPK2, HORMAD2, IGLL1, IL1R2, IL21R, JAG2, KRTAP4-12, LEPROTL1, LONP2, LRP12, LTF, LY9, MAN1C1, MFSD1, MIER2, MNMIP1, MPP7, NAMPT, NAP1L3, NDST2, NET1, NKX2-3, NKX2-5, NUDT4, OASL, PILRA, PPP3CC, PTCH1, RAB11FIP3, RANBP17, RAP1A, RDX, SCPEP1, SGCE, SH3BP5, SLAMF6, SLC26A9, SLC49A4, SPI1, ST3GAL6, STAMBPL1, STXBP6, TENM4, TMC5, TNFSF4, TRAM1L1, TRIAP1, TRIB3, UBAC1, UGCG, VNN1, WDR55, ZFP36L1, ZNF22

Column: mmc2.xlsx-StemCell_Genesets_2018-MTHFD1
Caption: (Figure S6C). Direct, pairwise comparison of gene set enrichment analysis (Schwarzer et al., 2017) (**Table S3**)  Table S3. Gene Sets for Gene Set Enrichment Analysis
Genes (94): ADRA2B, AGO2, AMIGO1, APOE, AQP10, ARHGEF12, BAIAP3, BCL11B, BCL3, BLVRB, BMP6, BNIP3L, BST2, C4orf46, CABLES1, CCNA1, CD302, CHRNA5, CIMAP2, CITED1, CLEC12B, CLEC7A, CTDSPL, CYP1B1, CYTL1, CYYR1, DDX31, DOCK7, DPY19L2, DYNC1I1, EPB41, ERICH1, FAM76A, FCRL5, FGF20, FGG, FHIT, GJA1, GK, GPR155, GPR34, GRTP1, H2AZ2, HCFC2, HLA-DQB1, HOXA5, HOXB13, IL1RN, JCHAIN, JMJD7-PLA2G4B, KIR3DL2, KLHDC4, LARGE1, LGALS7, LPP, LY75, MAP3K19, MGMT, MTMR11, NIPAL2, OLFM1, PCDH9, PCSK5, PF4V1, PIP5K1B, PKP1, PLP1, PLPP5, PXDN, RAMP1, RASAL2, RASSF4, RBM7, RBMX, RHBDF1, RPAP2, RPS6KA6, SASH1, SCD, SIX5, SLC16A1, SMPD4, TCEAL9, TEX2, TIPE1, TM4SF1, TRAF3IP2, TRIM14, TSPAN33, TTC19, U2AF1, VSX2, ZBP1, ZFP42

Column: mmc2.xlsx-StemCell_Genesets_2018-GDF3
Caption: (Figure S6C). Direct, pairwise comparison of gene set enrichment analysis (Schwarzer et al., 2017) (**Table S3**)  Table S3. Gene Sets for Gene Set Enrichment Analysis
Genes (89): ACSL4, AIF1, AKR1A1, ANKRD22, APOBEC3G, AQP3, BMF, BMP1, BNIPL, CALD1, CCDC50, CDC14B, CHAD, CHD7, CLDN17, CLSTN1, COL5A1, COX8A, CYB561D2, CYSTM1, DDX5, DUSP6, ELOVL6, ENPP4, EPHX1, FASTKD5, FBXO11, FUT8, GIMAP5, GSTT1, HAP1, HASPIN, HCST, HNRNPA1, HOXC4, IFNLR1, IL7R, JADE3, KIRREL1, LEPROTL1, LILRA2, LRRN3, MAFB, MAFK, MCEMP1, MET, MPZL3, NRG4, NRXN2, NTRK3, OPCML, PAFAH1B1, PDGFD, PKP2, PRRC2C, PSMA1, RAB27B, RBM25, ROS1, RUMY2, SCARB1, SCN3A, SEC24B, SELL, SEMA6B, SLC17A9, SLC25A32, SLC25A39, SLC7A8, SNCA, SOCS2, SPTB, TFDP2, TIE1, TLE1, TMEM119, TNFAIP1, TRH, TSC22D3, TSSK3, UBE2H, USH1G, VAMP5, WFS1, YES1, YPEL1, ZBTB16, ZIC2, ZWILCH

Column: mmc2.xlsx-StemCell_Genesets_2018-FAM83D
Caption: (Figure S6C). Direct, pairwise comparison of gene set enrichment analysis (Schwarzer et al., 2017) (**Table S3**)  Table S3. Gene Sets for Gene Set Enrichment Analysis
Genes (90): APLNR, ASB1, BARX2, BMPR2, CCL4, CCNE1, CD14, CD8B, CDCA5, CLMN, CNIH3, CNN3, COL4A1, CRISP3, DDX54, DHRS3, DYRK1A, E2F8, EDN3, EHD3, ETFB, FBXO42, FCGR2B, FOXJ1, GPR6, GRK3, HEG1, HLF, HOXC8, IGHMBP2, IL15, IL17RA, IRF7, ITGA6, ITGAM, ITGB5, KIF4A, KYAT3, LCK, LCT, LILRA5, LILRB2, LILRB4, LMNA, LST1, MAFF, MAPK13, MCTP1, MREG, NDUFB7, NKG7, NUSAP1, OAS1, OCLN, OR1L6, PAPSS2, PAX1, PCSK5, PDE10A, PDZD2, PHF2, PKD2, POLE, PPM1L, PYY, RGL3, RGS17, RPL29, RTCA, SATL1, SEC14L5, SEMA4C, SLC10A4, SLC14A1, SNTB2, SNX9, SPEG, STK32B, TCEAL9, TEX35, TFG, TLE1, TMEM38B, TREM1, TTLL6, UPP1, WT1, YPEL1, ZFX, ZIC5

Column: mmc2.xlsx-StemCell_Genesets_2018-SLC16A1
Caption: (Figure S6C). Direct, pairwise comparison of gene set enrichment analysis (Schwarzer et al., 2017) (**Table S3**)  Table S3. Gene Sets for Gene Set Enrichment Analysis
Genes (88): ANKRD18A, ARHGAP26, ARHGAP5, ATP13A3, BEX1, BTLA, CACNB3, CCDC18, CCN4, CELF5, CMIP, CNR1, COL4A2, COL4A6, CRABP1, CTTN, CXCR3, DCAF12L1, DERL2, DMXL2, DPM3, EMP1, ERG, FABP5, FIGNL1, FLT3, FOS, GIMAP8, GLG1, GLRX5, GPX1, GXYLT1, H2AJ, HMX3, HOXC9, HTR7, IGFBP4, ITGAM, KANK3, KCNN4, KCTD15, KIF14, LIMS1, LRFN5, LRRN3, LTK, MATK, MEIS1, MGLL, MINDY1, MSR1, MYH4, MYRF, NCKAP1L, NEK4, NPL, NRP1, OCLN, OPTN, PDE4DIP, PDE9A, PDZD2, PHF5A, PILRA, PNOC, PRRG4, PRSS1, RHOBTB1, SDC2, SEC14L2, SIPA1L1, SLC26A4, SLC4A8, SMARCA1, SPIN2A, STAM, STXBP6, TAL1, TMEM145, TPST1, TRPC6, TTC39C, UGP2, VCAM1, VPREB1, VSIG4, WNT10A, ZFHX4

Column: mmc2.xlsx-StemCell_Genesets_2018-SFRP2
Caption: (Figure S6C). Direct, pairwise comparison of gene set enrichment analysis (Schwarzer et al., 2017) (**Table S3**)  Table S3. Gene Sets for Gene Set Enrichment Analysis
Genes (90): ABI3, AGFG2, ALOX15B, ANGPT1, ATOX1, ATP7A, BEX2, C4orf50, CAV2, CD200, CD36, CD8B, CDK7, CDT1, CFP, CHRDL1, CNKSR2, CNTFR, COLEC12, CST7, CTCF, CTSL, CXCL1, CXCL8, CYTL1, DHX9, DLGAP5, DNAJC22, EFNA3, EFR3A, EWSR1, FCER1A, FCGRT, FOSL2, FUCA2, GABRB2, GNB4, GYS1, GZMH, HBQ1, HDC, HLA-DRB4, ID1, ITGAE, KDM5B, KLF5, KMT2A, LAMA5, MAP3K8, MBNL1, MLST8, MNDA, MTMR4, MTSS1, NCALD, NR3C1, P4HA1, PAQR7, PAX2, PCSK6, POLB, PPM1K, PRIM2, PUS1, RAB44, RAC2, RAP1A, RHOBTB3, RIN2, RRAGD, RS1, RUNDC3A, S100Z, SCML1, SCUBE3, SEL1L3, SERF1B, SKA2, SLC38A10, SLC9A7, STOX1, THOC5, TMEM71, TNFRSF4, TNPO1, TRIM6, TSPAN5, TSPAN7, TTLL7, XCL1

Column: mmc2.xlsx-StemCell_Genesets_2018-NBR2
Caption: (Figure S6C). Direct, pairwise comparison of gene set enrichment analysis (Schwarzer et al., 2017) (**Table S3**)  Table S3. Gene Sets for Gene Set Enrichment Analysis
Genes (89): ACAN, ACOT4, AKAP12, APOC1, ARMCX2, BARHL1, CCR7, CDH1, CEBPB, CLCN3, CLGN, CNTNAP1, COBLL1, CSF2RB, DAAM1, DEPTOR, DICER1, DLGAP5, DLST, EDA, EFNB2, ESRRG, F9, FAABTP, FAH, FAM107B, FAM169A, FES, FHL1, FOXP4, FRAT2, GALNT6, GFI1, GGA2, GNRH1, GPR171, GPR174, GSR, HLA-DQA1, HLF, IFIT3, IGLL1, IGSF21, INSL6, ITGA1, JAM2, KNL1, LDB1, MAPK13, MAST4, MLF1, MLLT3, MMP9, MTERF3, MYH10, NAPSA, NHERF1, NOD2, NPTX2, OLIG1, OR12D2, P2RY14, PBX3, PCSK5, PIP4K2A, PLA2G4C, PLXDC2, PLXNC1, PPP2R2A, PRRT1, PRSS1, PTK7, PTPRK, PTPRO, QPCT, QRSL1, RUNDC3B, SAP18, SCTR, SERPINE2, SESN3, SFRP5, SLC5A9, SPG21, SRSF3, STAT1, TSC22D1, VCX3A, ZNF503

Column: mmc2.xlsx-StemCell_Genesets_2018-SET
Caption: (Figure S6C). Direct, pairwise comparison of gene set enrichment analysis (Schwarzer et al., 2017) (**Table S3**)  Table S3. Gene Sets for Gene Set Enrichment Analysis
Genes (93): AGFG2, AKAP12, ALDH2, ALKAL1, ANKRD28, ANLN, ARG1, ASGR2, AURKA, BMPR2, C9orf72, CASP8, CAVIN2, CD177, CHIT1, COL12A1, COL4A1, CORO2B, CPNE5, CTSC, CXCL9, CYP7B1, DNAJB4, DNM1L, ERG, ESPN, ETS1, FCER1A, FDPS, FLT1, FRMD4B, GCH1, GPR18, GPR183, GPR85, GRHL1, GRTP1, HACE1, IGF2BP3, IGSF6, IRX5, JAM3, KDM5B, KIT, KMO, LBP, MAFA, MMP23B, MOGAT2, MREG, MYOM2, NEK9, NIBAN3, NPAS4, OMD, OSR1, P2RY6, PCBD1, PCK1, PDE7B, PDZK1IP1, PGGHG, PLIN2, POFUT3, PPP1R3A, PTPRK, RAB3C, RGS1, RGS10, RHBDF1, RHOU, RUMY2, SCRT1, SEC14L3, SFRP1, SH2B2, SLAMF1, SLAMF6, SLC16A14, SLC19A1, SLC35D1, SNN, SPAG1, TCAF1, TNK2, TXK, UNG, VCF1, VWDE, WNT7A, ZDHHC18, ZNF621, ZNF75D

Column: mmc2.xlsx-StemCell_Genesets_2018-RPL24
Caption: (Figure S6C). Direct, pairwise comparison of gene set enrichment analysis (Schwarzer et al., 2017) (**Table S3**)  Table S3. Gene Sets for Gene Set Enrichment Analysis
Genes (87): ABAT, ACY1, ADAM22, ADAM33, ADPGK, AICDA, ARID1B, BHLHA15, CA1, CD101, CD38, CD8A, CFD, CHCHD3, CHN2, CMA1, COL19A1, CPE, DLG4, DNAJC8, DNAL4, FAM181B, FOXD4L1, FOXO1, FSTL1, GALNT6, GANAB, GFI1B, GFOD1, GJD2, GRIA3, HBA2, HBEGF, ICE2, IFI30, IFT57, IGFALS, IKBKE, IL18, IL37, KDM4B, LCN2, LRRC14B, LSP1, MAFF, MATK, MICAL2, MPL, MSI2, MSRB3, MXD1, MYO1E, NALF2, NDC1, NUDCD2, NUF2, OGT, PAG1, PDE4DIP, PIGK, PILRA, PITX1, PKIB, PLCB1, PRSS1, PRSS23, ROBO1, SAMD4A, SCN4B, SH3BP2, SMG7, SNX25, SOWAHC, SPRED2, SPSB4, THBD, TIFAB, TNFRSF1B, TNFRSF25, TNFSF4, TPBG, TRPC6, UHRF2, WDR86, WSCD2, XAF1, ZNF660

Column: mmc2.xlsx-StemCell_Genesets_2018-PODXL
Caption: (Figure S6C). Direct, pairwise comparison of gene set enrichment analysis (Schwarzer et al., 2017) (**Table S3**)  Table S3. Gene Sets for Gene Set Enrichment Analysis
Genes (82): AAK1, ACKR1, ANGEL2, ANKRD28, ARHGAP24, BANF1, BCL11A, BFSP2, BMI1, CAVIN1, CBX8, CD24, CD37, CDS1, CLCN2, COL27A1, CRABP1, DDR1, DOCK9, DPH3, EMB, EXO1, FAS, FBP1, FCGR2B, GAB2, GNB5, GPC4, GSPT2, HBB, HDGFL2, HERC2, HERC6, HFE, HMGA2, HOOK2, HSDL2, IGFBP3, INSIG1, KANK2, KCNJ2, LGALS3, LTBP3, MATN3, MELK, MICB, MOXD1, MYH1, MYO5C, MYOG, NADK, NBEA, NOAZFP, OR2AT4, OSBP, PCCB, PDCD1, PDGFD, PGGHG, PHF19, PLK1, PPP1R15B, PTGS2, RGS10, SBF2, SETD9, SLC29A3, SMOX, SOD2, SSX2IP, TAMALIN, TBC1D31, TCF7L2, TEK, TFAP2B, TGFB1I1, TGM5, TIFAB, TMX3, TUBA8, TUBB1, ZNF683

Column: mmc2.xlsx-StemCell_Genesets_2018-LDHB
Caption: (Figure S6C). Direct, pairwise comparison of gene set enrichment analysis (Schwarzer et al., 2017) (**Table S3**)  Table S3. Gene Sets for Gene Set Enrichment Analysis
Genes (86): ADA, ALOX5, ANGPT1, APOC2, APP, APPBP2, ARMCX2, BCL2L11, BLVRB, C5AR1, C9orf43, CD300LB, CENPM, CLMN, COL2A1, CRACD, CREB5, CSH1, DENND3, DKK2, DPF3, DTL, ECM1, ELP1, EREG, ETS1, F13A1, FAM13C, FBXL2, FBXO44, FGL2, FGR, FKBP9, FMN1, GNL3, GUCA1A, GUCY1A1, HAPLN1, HDGFL3, HSD17B2, HSD3B7, HTRA3, IGLL1, IQGAP1, JAG1, KAT6A, LAMP2, LGALS9, LILRB3, LRP8, LRRN3, LST1, MED11, MMP2, MNX1, MS4A7, MT1F, NCAM1, NKX3-1, NLRP8, NRP1, PDLIM2, PKD2, PLCB4, PLCXD1, PLEKHH1, PLXDC1, PON2, PRDM4, RAPGEF5, RNASE2, RRAS2, RSAD2, SAMD4A, SGPP1, SLC71A1, SOCS3, STEAP4, TBXAS1, TGM2, TNFRSF25, TNNI2, TOX3, TRIM47, UBA7, ZNF821

Column: mmc2.xlsx-StemCell_Genesets_2018-DSG2
Caption: (Figure S6C). Direct, pairwise comparison of gene set enrichment analysis (Schwarzer et al., 2017) (**Table S3**)  Table S3. Gene Sets for Gene Set Enrichment Analysis
Genes (80): AAK1, ACTN1, ADGRE1, ADRA1D, AP1S2, ARHGAP11A, BRI3BP, CABLES1, CALD1, CBR3, CDC14B, CDCA4, CDRT4, CENPI, CHD7, CLDN14, COL4A1, COQ8A, CYSLTR1, DAPP1, DEXI, DUS4L, EBNA1BP2, ELOVL6, EMILIN2, ENO2, FLT3, FSCN1, GPR183, GRK4, HECW2, HEXB, HNMT, HOXA10, HSD17B11, IFITM2, IL6, IMPACT, ITGAM, JAML, KLF12, KLK8, KMO, LIN28A, LY96, MBOAT7, MMP8, NAGLU, NCF1, NDUFB7, OLIG1, PABPC1L2A, PACSIN1, PBX1, PHKA2, PLAAT3, POMC, PRDM1, PTGIR, RABGAP1L, RAD17, RCC1, RCN1, RNF144A, RORA, SALL3, SELL, SERPINB6, SLC16A10, SMARCA1, SORBS1, TK2, TNIK, TRIM31, TSPAN32, TSPAN8, USP27X, VASH1, VASH2, VPREB1

Column: mmc2.xlsx-StemCell_Genesets_2018-CRABP2
Caption: (Figure S6C). Direct, pairwise comparison of gene set enrichment analysis (Schwarzer et al., 2017) (**Table S3**)  Table S3. Gene Sets for Gene Set Enrichment Analysis
Genes (83): ABCD2, ARL4A, AURKB, BACE2, CABP1, CCNA2, CEBPD, CEP78, CES5A, CHAC2, CLEC4A, COL4A2, COTL1, CSRNP3, DCTD, DNMT1, DST, EEF1A1, FBXO7, FES, FOXA1, GAS2L3, GUSB, HDGFL3, HIPK1, HSPA6, IDH3A, IGFBP7, IGLL1, IL6R, IRAG2, ITGAX, LIMA1, LPCAT2, MCM5, MED20, MPDZ, MT1F, MTSS1, NDN, NEDD4, NICN1, NINJ1, NPR3, NRG1, ODR4, OGT, ONECUT1, PADI6, PBXIP1, PDE4D, PELI1, PHF11, PLA2G4A, PLCG1, PLS1, POGLUT2, PPIC, PRM3, PTPRK, PXK, RAMP2, RASGRP1, RBMS1, REL, RGS2, RPS15A, RUNX2, SELL, SLC10A4, SPIRE1, SPRY2, SS18, ST7, ST8SIA2, STAP1, SYTL4, TESK1, TNFRSF25, TNFSF12, TNIK, TREML1, ZMYND12

Column: mmc2.xlsx-StemCell_Genesets_2018-CRABP1
Caption: (Figure S6C). Direct, pairwise comparison of gene set enrichment analysis (Schwarzer et al., 2017) (**Table S3**)  Table S3. Gene Sets for Gene Set Enrichment Analysis
Genes (84): ALB, ANK3, ANXA2, ARPIN-AP3S2, ATXN1, BAALC, BACH2, C1orf115, C8orf33, CACNB2, CARD18, CAVIN1, CCL3, CCND3, CD28, CD40, CD68, CHRD, CKS1B, COLEC12, CRACR2B, CRISPLD1, CTNND2, CYP39A1, DGKA, DKC1, DRC8, DYNLT5, EEF1B2, EEIG1, FGFR2, FHL2, FOXC1, GAL3ST4, HDAC9, HOPX, ID2, IL32, IL7, ITGA10, ITPR2, JUN, KLHL2, KRT18, KRT4, LGALS3BP, LRG1, LRP3, MAF, NADK, NINJ1, OGT, PDE3A, PDGFD, PIAS2, PLCB4, PLOD3, POU4F1, PPA1, PTGS1, RNF138, RTBDN, RUFY1, SATB1, SH2D1B, SIRPA, SLC2A6, SLC36A1, STARD13, TAC1, TFRC, TGIF2, TJP1, TNIK, TRIP13, TRPA1, TTC14, TTPA, VMO1, WDFY4, XPO7, ZMAT3, ZNF296, ZNF83

Column: mmc2.xlsx-StemCell_Genesets_2018-BRIX1
Caption: (Figure S6C). Direct, pairwise comparison of gene set enrichment analysis (Schwarzer et al., 2017) (**Table S3**)  Table S3. Gene Sets for Gene Set Enrichment Analysis
Genes (85): ABCG4, ADCY9, ADD2, AMIGO2, ANO6, APOC2, ARHGAP22, ARHGAP31, ASF1B, BIRC3, BSPRY, CADM1, CCNA2, CD180, CD300C, CDC14B, CDCA7, CDON, CEBPD, CLU, COL8A2, COMP, CTTNBP2NL, CUX1, CYBB, DENND3, DPF1, EEF2, EGF, ELAPOR1, EPOR, ERMAP, F10, FAM169A, FCRL1, FOXO3, GAD1, GHRHR, GNA13, GPR12, GSN, HMGN1, HOPX, HOXA3, IRS1, ISG20, ITPKA, KLRC3, KRTCAP2, LTB4R, LUZP4, MFAP2, MOSPD1, MTURN, NEURL1B, NLRP1, NR4A1, OAS1, OPTN, OVOL1, P2RY10, PAM, PDE4D, PKIG, PLAUR, PPFIBP1, PRB4, PXDC1, RAB30, RASGRP1, RASSF8, RHCE, RHOA, RPS29, RSRC1, RTN2, SLC30A2, SLC6A13, SPAG7, SUCLG2, THBD, TRAF3IP2, UBE2C, UTS2, ZNF774

Column: mmc2.xlsx-StemCell_Genesets_2018-ACTC1
Caption: (Figure S6C). Direct, pairwise comparison of gene set enrichment analysis (Schwarzer et al., 2017) (**Table S3**)  Table S3. Gene Sets for Gene Set Enrichment Analysis
Genes (94): ASPH, AZGP1, B4GALT6, BCL2L1, C1QB, CADM2, CAPN2, CAVIN2, CCDC38, CLEC7A, COMMD7, CORIN, CRISPLD1, CTSH, CXCL1, DCBLD2, DDT, DIDO1, DMRTA1, DNAJB1, DYNLT5, E2F7, EDF1, EIF2S2, EMP1, ERMP1, FAM241B, FCGR3A, FECH, FHL1, FNDC3B, FOXB1, FRMPD4, FSCN1, FXYD3, GAL3ST4, GOLGA1, H4C9, HDAC9, HMGN3, HSPB8, IL12A, ITGAX, KCNRG, LDHB, LMNB1, LONRF1, LST1, LTAP1, LTF, MAB21L2, MEIS1, MELTF, MGST1, MICAL2, MT1HL1, MYL4, NELL2, NIBAN1, NKD2, NPR2, NUCB2, NUDT11, OLFM4, P2RY14, PAQR9, PCNX1, PDZD2, PIK3AP1, PLA2G7, PLOD1, PRDM16, PRR5L, PRSS2, PYY, RCC2, RELN, SCMH1, SH3BGRL2, SHTN1, SIAH2, SINHCAF, SLC16A9, SLC35D3, SLC37A2, STK17A, TBC1D1, TLE5, TNNT2, TPM4, TRIP10, TRMT11, VIRMA, ZNF226
